Paper: PMC11161608
Gene lists read by software from the paper's tables and supplementary files (Rummagene). Names were converted to human gene symbols, whatever the organism studied; row order is not kept.

Column: 41598_2024_Article_64149.nxml-Table_2-Gene
Genes (5): APC, BRAF, RAD50, RNF43, TPTE

Column: 41598_2024_Article_64149.nxml-Table_3-Gene
Genes (6): APC, ARID1A, ATR, BRAF, RNF43, TPTE

Column: 41598_2024_64149_MOESM2_ESM.pdf-0-Gene
Genes (31): ANKRD61, ARID2, ARL2, ATR, CTLA4, CUL1, FAT1, FGFR2, FLT4, INPP4B, JAK1, KDM5C, KMT2D, KRAS, LARP4B, MYO15A, NOTCH3, PCNX1, POLD1, PPP2R1A, PPP2R2A, PUDP, RAD54L, RNF43, RUNX1, SDHB, SETD2, TP53, TRPM3, TRRAP, TSC2

Column: 41598_2024_64149_MOESM2_ESM.pdf-1-DPCD
Genes (31): ABCB1, AMER1, APC, ATR, B2M, BARD1, BRAF, CALCA, CSMD3, DCAF4L2, ERAP1, FBXW7, GALNT5, IFNB1, JAK1, KMT2B, KMT2C, KRAS, LHX4, MAPK8, NOTCH2, PAX5, PDGFRA, PIK3CA, PMS2, PSMB9, PXDNL, RECQL4, ROS1, SPEN, TP53

Column: 41598_2024_64149_MOESM2_ESM.pdf-2-ATM
Genes (28): AMER1, ASXL1, ATM, AXIN2, BRIP1, ERBB2, ERCC2, FANCM, GLT6D1, JAK3, KDM6A, KMT2A, KMT2D, MAP2K4, POLD1, PPM1D, RB1, RNF43, SATL1, SDHA, STAT6, TBX3, TP53, TPTE, TSC2, ZDBF2, ZMYM3, ZNF138

Column: 41598_2024_64149_MOESM2_ESM.pdf-3-ERBB4
Genes (29): ASXL1, ATRX, C8A, CCND1, CYP2D6, DCAF4L1, FANCA, GLI3, KMT2A, MUTYH, MYCN, MYO5A, NOTCH3, NSD2, OR2W3, PBRM1, PDIA3, PIK3CA, PRDM1, PTCH1, RASA1, RNF43, SLX4, SMAD2, SMAD4, SPTA1, TCF7L2, TP53, TRIM51

Column: 41598_2024_64149_MOESM2_ESM.pdf-4-PIK3CA
Genes (29): ACVR1B, ADAMTS2, APC, ASXL2, BRCA1, BRCA2, COG4, COL11A1, DPYD, FBXW7, FLT3, H3C2, JAK1, MAP3K4, MCL1, MGA, MSH2, MVB12B, MYCN, NQO1, POLE, PSD, RAD50, SETD2, SLC9A4, SPINK5, TET2, TGFBR2, TP53

Column: 41598_2024_64149_MOESM2_ESM.pdf-5-NCOR1
Genes (30): ATR, BRCA1, C6, CANX, CEP128, CHEK2, CIC, CTNNB1, CTNND2, CYP4F12, DSC1, EP300, FGFR1, IGFLR1, MGA, NOTCH1, PIK3CA, PRRT3, PTPRT, RAD52, RBM10, RNF43, RUNX1, SETBP1, SMAD2, SMAD4, TAP1, TP53, ZMYM3, ZNF217

Column: 41598_2024_64149_MOESM2_ESM.pdf-6-TPTE
Genes (29): AXIN2, BRCA2, BRINP3, CDH10, CDHR4, CIITA, CLCA2, CNTN6, CNTNAP4, CYLD, DAXX, DCAF4L1, DOCK3, HRAS, KDR, MSH2, MSH6, NOTCH3, NPY4R, PCBP1, RAD50, RASA1, RIT2, SCGB1D2, SLC8A1, SNX18, TET2, TP53, TSHR

Column: 41598_2024_64149_MOESM2_ESM.pdf-7-ABRAXAS1
Genes (27): ACVR2A, ADAMTS1, APC, APIP, ASXL2, ASXL3, ATM, B2M, BLM, CDKN2A, CSMD1, CTCF, ERAP2, FANCI, KMT2D, LARP4B, LTO1, OR2G6, PDE1A, PSMG2, SMAD4, STK11, TCF7L2, TET2, TP53, ZFHX3, ZNF544

Column: 41598_2024_64149_MOESM2_ESM.pdf-8-PTCH1
Genes (31): ARID1B, ARID5B, ATM, BCL2, BRINP3, C8B, CREBBP, CSMD3, DPYD, FAT1, H3C2, INPP4B, JAK2, JAK3, KIAA1755, KMT2A, KMT2B, KRAS, LRRC7, NOL4, NOTCH3, PARP2, PP2D1, PRDM9, RAD51C, REG3A, SFXN1, SMAD4, TP53, WT1, ZMYM5

Column: 41598_2024_64149_MOESM2_ESM.pdf-9-FOXL2
Genes (27): AKT1, ARID1A, BRCA2, CTNNB1, FAM120B, FAT1, FBXW7, GATA3, KMT2B, KMT2C, KRAS, MAP2K4, MAP3K4, MLH1, NOTCH1, OR5H2, OR6C68, PIK3C2B, PIK3CA, POLE, RAD51D, RIT1, RNF43, SDHB, TP53, VHL, ZFHX3

Column: 41598_2024_64149_MOESM2_ESM.pdf-10-MKI67
Genes (26): ABCA5, APC, ATM, BAP1, BCOR, BRIP1, CDC73, ERCC2, FANCA, FMN2, KDM5C, KMT2B, KRTAP21-1, MAP3K15, NOTCH3, OR10W1, OR4C6, PTPRT, RAD50, SPTB, TAF1, TBX3, TP53, TPTE, WT1, ZRSR2

Column: 41598_2024_64149_MOESM2_ESM.pdf-11-FAT1
Genes (27): ADAMTS1, APC, ARID1A, ATM, BRIP1, CREBBP, DCAF4L1, FANCA, FAT1, KDM5C, KMT2B, KMT2C, KMT2D, KRAS, NBN, NOTCH1, PIK3CA, PIK3CG, PIK3R2, PIM1, POLE, RAD50, ROS1, SMAD2, SMAD4, TP53, XPO1

Column: 41598_2024_64149_MOESM2_ESM.pdf-12-BRCA2
Genes (29): AMER1, ARID1A, BRCA1, BRCA2, BRINP3, CNTN6, CSMD3, DNAH6, DOCK3, DSC3, EP300, FBXW7, FUBP1, GABRB1, H3-3A, HCN1, HDAC2, LATS1, MAP2K4, NRXN1, OR2L13, PARP1, PBRM1, PDE4DIP, PIK3CB, PIK3R1, SMAD4, TOPAZ1, USP33

Column: 41598_2024_64149_MOESM2_ESM.pdf-13-KIT
Genes (31): ADAMTS1, ATAD5, CBR4, CCND1, CDH10, CSMD3, ERBB3, FANCM, FAT1, FAT2, FBXW7, FSTL5, GALNT17, MAP2K4, MAP3K4, MTAP, NOTCH1, OR4C15, OR4C6, PARP4, POLE, PPP6C, PRDM9, RAD50, RAD51, RUNDC3B, RUNX1T1, SIM1, TAP1, TCF7L2, TPP2

Column: 41598_2024_64149_MOESM2_ESM.pdf-14-KLK1
Genes (24): AMER1, APC, ATRX, BCL6, BLM, CD276, CHEK2, CIC, DLG5, DYNC1H1, EP300, FANCD2, KDM5C, KMT2C, PIK3CA, PRDM9, RAD54L, RPL22, RPTOR, RTL4, SYNC, TET2, THBS1, TP53

Column: 41598_2024_64149_MOESM2_ESM.pdf-15-PBRM1
Genes (24): AMER1, APC, ARID1B, CSMD3, DSG2, ERBB2, FAT1, FLT4, KMT2B, KRAS, MET, OR5L2, PABPC4L, PBRM1, PTEN, RAD50, RNF43, SLCO1B3, SMARCB1, TNFAIP3, TP53, TRHDE, VWA3A, ZNF407

Column: 41598_2024_64149_MOESM2_ESM.pdf-16-RNF43
Genes (30): APC, ARID1A, BCL6, CNTNAP4, CTLA4, EPCAM, EPHA2, ERAP2, ERCC2, FAT1, GRID2, HCN1, ID3, IL7R, INPP4A, INPP4B, JAK3, KDM5C, MAP3K1, MSH2, MYCL, OR2L8, OR8H2, PUS3, RTEL1, SPEN, TERT, TP53, TPP2, ZFHX3

Column: 41598_2024_64149_MOESM2_ESM.pdf-17-HLA-A
Genes (29): ABL1, ANKRD12, ANO4, ARID1B, BRCA2, CREBBP, CSMD3, CUL1, DDX3X, FANCE, FANCI, FAS, IDH2, KMT2B, LARP4B, NF2, NOTCH1, OR13J1, OR4M1, PDIA3, RALGAPA2, RPTOR, RUNX1, TAP2, TCF7L2, TRHDE, TSC2, ZFHX3, ZNF320

Column: 41598_2024_64149_MOESM2_ESM.pdf-18-BRIP1
Genes (26): ABCB1, APC, ARID1A, ARID1B, ATM, ATRX, CYP2C9, DSCC1, DSG2, HNF1A, IGF1R, KRAS, LARP1B, LARP4B, MGA, MSH3, PARP3, PIK3CA, PTPN11, RBM10, RUNX1, RUNX1T1, SMAD4, SOX9, TCF7L2, TP53

Column: 41598_2024_64149_MOESM2_ESM.pdf-19-JAK3
Genes (27): AR, AXIN1, BRCA1, CREBBP, ETV6, FANCF, FANCG, FAT1, FBXW7, GLI3, GPS2, KMT2A, KRAS, NBN, NCAPG, NOTCH3, PARP4, PRKAR1A, PTEN, PTPRT, SETD2, TMEM123, TNFAIP3, TP53, TPTE, TRHDE, ZNF217

Column: 41598_2024_64149_MOESM2_ESM.pdf-20-ADAMTS1
Genes (27): APC, ARID1A, ATM, ATR, BRAF, BRINP3, C8B, CUL4A, CYLD, DSC3, EP300, EPHA2, ERAP2, FANCM, FASTKD1, KRAS, MGA, MTERF4, NOTCH2, PDIA3, PIK3CA, PIK3R1, SETD2, SRSF4, TCF7L2, TP53, TTC23L

Column: 41598_2024_64149_MOESM2_ESM.pdf-21-TP53
Genes (29): AKAP13, AKT1, APC, ARID1B, ASXL1, CANX, CHD4, CNTN2, CYP2D6, DOCK3, DTX2, ELF3, EP300, ERBB2, FLT4, GPRIN3, HNF1A, KRAS, OR2M3, RHOA, SMAD4, SOX9, TAP1, TBX3, TET2, TP53, TPTE, XPNPEP2, ZNF624

Column: 41598_2024_64149_MOESM2_ESM.pdf-22-PIK3CA
Genes (29): ADGRV1, ANO4, APC, ASXL1, ATRX, AXIN1, BARD1, BCL2, BRAF, BRCA2, CDK12, CDKN2B, CREBBP, CSMD3, CUL4A, DNMT3A, E2F1, EMSY, ERCC2, FAM47C, FUBP1, MAP2K3, ORC4, PRDM1, PRR32, SMARCB1, WT1, ZFHX3, ZRSR2

Column: 41598_2024_64149_MOESM2_ESM.pdf-23-SMAD4
Genes (29): ABL2, ARID1B, ARID2, ATM, ATR, BCL6, CASP8, EP300, ERBB4, ETV6, GARIN3, KMT2B, KMT2D, MAN2B1, MET, MGA, MITF, MKKS, MTOR, NSUN7, PARP2, PMS2, POLE, PRKAR1A, RARA, TGFBR2, TP53, WT1, ZFHX3

Column: 41598_2024_64149_MOESM2_ESM.pdf-24-MAP7D2
Genes (24): AMER1, APC, BCOR, BRAF, ERBB3, FANCD2, FGGY, KDM5C, KLHL13, KRAS, LATS1, NCOR1, NGF, PARP3, PARP4, PDE1C, POLD1, PON3, RIT1, SLITRK2, SMARCA4, SPEN, TP53, ZNF862

Column: 41598_2024_64149_MOESM2_ESM.pdf-25-PARP3
Genes (29): ALK, BCL2L12, C8B, CDC73, CREBBP, DICER1, ERAP1, ERAP2, FAT1, FGF23, FGF3, IKBKB, KIR3DL1, KLRC4, KMT2D, LATS1, LMX1A, LRP1B, MAP3K1, NOTCH1, PBRM1, PDE1C, PHF6, POM121L2, PTCH1, SAMD9, TET2, TP53, TSTD2

Column: 41598_2024_64149_MOESM2_ESM.pdf-26-KMT2D
Genes (27): ADAMTS2, APC, ATM, CACNA1D, CASP8, CD276, CDH1, CUL4B, DPYD, EP300, EPHA2, EPS15, GATA3, KMT2B, KMT2D, KRAS, LATS2, PAK5, PIK3CA, PPP2R3A, RICTOR, SMAD4, SMCHD1, SOX9, STAG2, STK11, TP53

Column: 41598_2024_64149_MOESM2_ESM.pdf-27-HDAC9
Genes (26): APC, ARID1A, ASXL2, CHEK2, COL11A1, CREBBP, DOCK3, DPYD, EPHA2, FGFR3, KRAS, LMX1A, MECOM, MSH6, MTOR, MUTYH, MYCN, PBRM1, PIK3CA, RAD54L, REV1, SMAD4, SPEN, TGFBR2, TNFRSF14, TP53

Column: 41598_2024_64149_MOESM2_ESM.pdf-28-TET2
Genes (25): APC, ARID2, ATM, FAT1, GLI3, HCN1, HTR1B, IBTK, KEL, KMT2A, KMT2C, KRAS, LARP4B, LATS2, MEN1, MSH3, PKHD1L1, PRDM1, PRUNE2, PSMB8, PTCH1, RAD52, SUFU, TCF7L2, TET2

Column: 41598_2024_64149_MOESM2_ESM.pdf-29-LATS2
Genes (25): ATP6AP2, AXIN2, BRIP1, CCNE1, CDK12, CIC, CREBBP, DYNAP, FANCI, KMT2B, MLH3, NOTCH3, PARP4, PCNX1, PDIA3, POLD1, PTPRT, RARA, RB1, RNF43, SETBP1, SMAD4, SOX9, STAG2, TP53

Column: 41598_2024_64149_MOESM2_ESM.pdf-30-SETD2
Genes (29): APC, ATM, ATR, BRAF, CASP8, CHEK1, DOCK3, EYA1, FANCI, FAT1, FLT3, KEL, KMT2D, KRAS, LARGE2, MAP2K4, MBOAT2, MTUS2, NOTCH1, NOTCH4, POLD1, POT1, RAD51B, RAD51D, RASA1, SETD2, SLX4, TP53, XRCC2

Column: 41598_2024_64149_MOESM2_ESM.pdf-31-APC
Genes (22): ACVR2A, AGBL1, APC, ARID2, CD276, CNTNAP4, CTNNB1, DPYD, HDAC9, KMT2C, KRAS, LATS2, MYC, NF1, NF2, NTF3, PCBP1, PIK3CA, SOX9, TCF7L2, TET2, TP53

Column: 41598_2024_64149_MOESM2_ESM.pdf-32-SETD2
Genes (30): ABL1, ACSL1, ACVR1, AMER1, APC, AXIN1, BRAF, CD274, CDKN2A, CDKN2B, FANCM, FBXW7, KMT2B, KMT2C, KRAS, MAP2K7, MSH6, PDCD6IP, PDE1C, PIK3CA, POLD1, PRDM9, SETD2, SMAD4, SRRM4, TBX3, TCF7L2, TG, TP53, ZRSR2

Column: 41598_2024_64149_MOESM2_ESM.pdf-33-ACVR2A
Genes (27): ADGRL3, AHI1, ALK, APC, AR, ARID2, AXIN2, BRIP1, DGCR8, EP300, FAT1, HCN1, JAK2, KDM5C, KMT2C, KMT2D, MGA, NRAS, OR2T4, PARP4, PPFIA2, PTEN, RUNDC3B, SIRT5, SLC8A1, TAP2, TP53

Column: 41598_2024_64149_MOESM2_ESM.pdf-34-APC
Genes (23): ADAMTS2, AHNAK2, AMER1, APC, CDH1, CREBBP, DICER1, ELF3, ERCC2, FGF4, HERC2, KMT2A, KMT2C, KMT2D, KRAS, MAP2K1, MSH3, NAV2, SLX4, SMAD4, SPAG16, TP53, WT1

Column: 41598_2024_64149_MOESM2_ESM.pdf-35-ATR
Genes (29): APC, BRAF, BRCA1, BRCA2, C8A, CDHR4, CHEK2, CNTN6, CTCF, CUL4B, DAXX, EPHA2, ERBB4, FAT1, H3C2, HEATR6, HIPK1, LEPR, NBN, NOTCH2, PIK3R1, PTEN, SIMC1, SMAD4, TET2, TP53, USP9X, ZDBF2, ZNF429

Column: 41598_2024_64149_MOESM2_ESM.pdf-36-FYN
Genes (29): ARHGAP35, CCND1, CCNE1, CREBBP, CTCF, EGFR, ERBB2, ERCC2, ETV1, FGF4, IGF1R, KMT2B, LARP4B, NF1, NOTCH3, NPY4R, OR5F1, PPM1D, PRKAR1A, RNASEH2B, RNF217, RPS6KB1, SMAD4, STAT6, SYT16, TBX3, TSC1, ZFHX3, ZNF429

Column: 41598_2024_64149_MOESM2_ESM.pdf-37-PRND
Genes (26): ADAM18, AMER1, APC, ARID1B, ATR, ATRX, BLM, CBLL2, COL4A2, CSNK1A1L, DDR1, DSC3, IP6K2, KDM6A, KRAS, PDGFRB, PIK3CA, PIK3R1, RB1, SMAD4, SMARCB1, TCOF1, TET2, TP53, TSC2, USP9X

Column: 41598_2024_64149_MOESM2_ESM.pdf-38-FAM120B
Genes (24): AHI1, APC, ARID2, ATM, ATRX, AXIN2, CIC, CRIM1, DCAF4L2, GLI3, KLF5, KRAS, MEN1, NOTCH2, PDGFRA, PIK3CA, POLE, POM121L2, PTPRT, RECQL4, TBX3, TCF7L2, TP53, USF3

Column: 41598_2024_64149_MOESM2_ESM.pdf-39-APC
Genes (28): ACSL1, APC, AXIN2, CASR, CDKN2A, COL4A2, CSMD3, FANCI, FANCM, GLI3, HAS3, HDAC9, KMT2C, KRAS, MAP2K4, NPY4R, NSUN7, NTRK1, PDE1A, PIK3CA, PRDM9, RAD51B, RPA1, SPEG, TCF7L2, TP53, TYR, ZFHX3

Column: 41598_2024_64149_MOESM2_ESM.pdf-40-BRIP1
Genes (27): ARID1B, ASXL2, BRAF, BRINP3, CARD11, CREBBP, ERRFI1, FBXW7, GABRR2, GLI3, HECW1, HNF1A, KEL, MTUS2, NOTCH2, NOTCH4, NTRK1, NWD1, OR2T33, PARP1, PDE1A, PIK3CA, SPEN, TGFBR2, TP53, XRCC2, ZNF568

Column: 41598_2024_64149_MOESM2_ESM.pdf-41-KMT2C
Genes (25): AMER1, ASXL1, ATM, AXIN1, AXIN2, B2M, BCOR, BRAF, CDH1, CDKN1B, CSMD1, DIPK2B, FGF9, FGFR2, JAK3, KMT2D, ODAD2, RAD52, RUNX1T1, SLCO1B3, SMAD4, SORL1, TP53, TSC2, USP9X

Column: 41598_2024_64149_MOESM2_ESM.pdf-42-MARCO
Genes (31): AKT3, APC, ARHGAP35, ARID1B, C8B, CASP8, CDH1, CDH10, CNTNAP4, DCAF4L1, ERBB3, ERBB4, HDAC2, HDAC9, KDM6A, LARP4B, LATS1, MLH1, MSH6, NOTCH1, OR4M2, OR5F1, PPFIA2, PTCH1, SDHA, SDHC, SLC25A17, SPEN, TBX3, TGFBR2, THADA

Column: 41598_2024_64149_MOESM2_ESM.pdf-43-CDH1
Genes (26): AMER1, APC, ARID1A, CCND2, CSMD3, DNMT3A, EPHA2, ERBB2, FANCA, FBXW7, HDAC9, KDM6A, KMT2D, KRAS, MARCO, PHF6, PIK3CA, POT1, RARA, RBM10, SETD2, SOX9, SRC, TCF7L2, TP53, ZMYM3

Column: 41598_2024_64149_MOESM2_ESM.pdf-44-MTA1
Genes (27): APC, ASXL1, AXIN2, BRCA1, CDH10, CREBBP, CSMD3, CST5, ERCC2, FBXW7, JAK3, KLHL13, KRAS, MARCO, NRAS, OS9, PATJ, POLE, PTCH1, SETBP1, SMAD2, SMARCA4, SOX9, TP53, TSC2, USP9X, ZFHX3

Column: 41598_2024_64149_MOESM2_ESM.pdf-45-MAGEA8
Genes (31): ACVR1B, APC, AXIN2, BCOR, CD276, CSMD3, DOCK3, EP300, EPHA2, FGF4, IGF1R, JAK2, KMT2B, KMT2D, KRAS, MGA, NOTCH4, NPY4R, NRAS, NTF3, OR2B2, PDE1A, PLXDC2, PRDM1, RAD50, RUNX1T1, SMAD4, TGFBR2, THOC5, TP53, ZNF544

Column: 41598_2024_64149_MOESM2_ESM.pdf-46-FHIT
Genes (28): ACVR2A, APC, AURKC, BRAF, CACNB3, CHD4, CIC, CSMD3, FAT1, FBXW7, JAK1, KIT, KMT2B, KRAS, LETMD1, MYBL2, MYCN, PDGFRA, PIK3CA, POLD1, PTCH1, PTPN11, RASA1, SDHA, SOX9, TP53, TTLL5, ZFHX3

Column: 41598_2024_64149_MOESM2_ESM.pdf-47-APC
Genes (24): ADAMTS1, APC, AR, CARD11, CIC, EP300, ERBB4, FANCA, FAS, FGF23, INPP4B, JAK2, LARGE2, LNX2, NTRK3, POLE, PTPN11, SMAD4, TBC1D5, TCF7L2, TP53, XRCC3, ZFHX3, ZMYM3

Column: 41598_2024_64149_MOESM2_ESM.pdf-48-CDK12
Genes (22): ADGRL3, APC, ATM, BRINP1, CD276, COG1, CSMD1, CSMD3, CTNNB1, GDPD4, KRAS, LRP4, MET, NCOR1, NOTCH3, OR4M2, PARP4, PFAS, PIK3CA, PTEN, RBMXL3, TP53

Column: 41598_2024_64149_MOESM2_ESM.pdf-49-APC
Genes (24): AHR, AMER1, APC, BCOR, BRCA1, BRCA2, BRINP3, CREBBP, FANCD2, FGF23, FYN, KRAS, MUTYH, NCOR1, NKAPL, NOTCH2, PIK3CA, PLCG1, RABEP1, SMAD4, SOX9, SPRR4, TP53, ZNF479

Column: 41598_2024_64149_MOESM2_ESM.pdf-50-NTRK1
Genes (28): APC, ATM, CASP8, CPSF1, CREBBP, CSMD3, CTNNB1, CYLD, DMD, INPP4B, KMT2C, KMT2D, KRAS, LATS1, MADD, MYCN, NF1, PCDH15, PIK3R1, PMS1, POLE, POM121L2, RAD51, SLF1, SLX4, SPEN, TNFAIP3, TP53

Column: 41598_2024_64149_MOESM2_ESM.pdf-51-APC
Genes (7): COG1, DRC11L, PARP1, TNP2, TP53, TSC2, ZFHX3
